Source: Rummagene, which extracts columns of genes from supplementary tables. Genes are given as human symbols even where the study used another organism, and not in the table's order.

Genes (6): TFF3 TFF2 PSCA AGR2 TXNDC5 DDAH1
Column: 10.1177_2050640614548974.nxml--Biomarker
Caption: CBFCSHBFHSEMR

Paper: PMC4212304
